Gene lists read by software from the paper's tables and supplementary files (Rummagene). Names were converted to human gene symbols, whatever the organism studied; row order is not kept.

Genes (5): BAG6, C6orf47, CLIC1, GPANK1, PRB3
Column: pharmaceutics-13-00953.nxml--Formulation
Caption: formulations G1–G6 were evaluated in the temperature range from 20 °C to 50 °C (**Table 7**)  Sol-to-gel temperatures of formulations G1–G6 (mean ± SD, n = 3)G1G2G3G4G5G6

Paper: PMC8308992
